Paper: PMC5513941
Gene lists read by software from the paper's tables and supplementary files (Rummagene). Names were converted to human gene symbols, whatever the organism studied; row order is not kept.

Column: fmicb-08-01245.nxml--RNA_target
Caption: Table **2**  Primers used for the quantitative RT-PCRIFN-γIL-2TNFSF15IL-17DTGF-β4IL-4GAPDH
Genes (5): GAPDH, IL17D, IL2, IL4, TNFSF15
